Paper: PMC12521873
Source: Rummagene, which extracts columns of genes from supplementary tables. Genes are given as human symbols even where the study used another organism, and not in the table's order.

Column: IID3-13-e70276-s001.docx-0-Unnamed_0
Genes (9): ICAM1, CCL13, IL17D, CXCL10, VEGFA, TNF, IL17A, CCL20, CRP
